Source: Rummagene, which extracts columns of genes from supplementary tables. Genes are given as human symbols even where the study used another organism, and not in the table's order.

Genes (7): CRX TULP1 CRB1 ARL6 RDH12 MERTK RP1
Column: mv-v15-2464.nxml--Gene
Caption: and no patients appeared from their histories to have the X-linked form of RP. **Table 1**  Summary of gene mutationsTULP1CRXRDH12RP1CRB1ARL6 (BBS3)MERTK

Paper: PMC2786884
